Paper: PMC7879576
Gene lists read by software from the paper's tables and supplementary files (Rummagene). Names were converted to human gene symbols, whatever the organism studied; row order is not kept.

Column: fgene-11-629373.nxml--Unnamed_0
Caption: subjects. Seven RMHV yielded a Bonferroni’s corrected statistically significant P < 1.8 × 10–5 (**Table 5**)  Identification of RPH3AL rs117190076 as rare, deleterious minor homozygote variant associated with LOADGeneCLEC1BKNDC1SCAPERIGSF22C16orf74SGSHRPH3AL
Genes (7): IGSF22 CLEC1B SGSH RPH3AL CLMB KNDC1 SCAPER

Column: Data_Sheet_2.xlsx-Foglio1-SYMBOL
Caption: Click here for additional data file
Genes (491): SSC4D ABCC2 NRP2 FYB1 CEP290 TMEM38A SNAPC4 DNAH11 NCKAP5 SNX29 HTRA4 NSD2 NBEAL1 CNTN6 TRAPPC9 FAN1 CELSR1 CUL7 TMEM266 FAM171B CMYA5 PLEC SLC39A2 LRRK1 SCN5A ME2 IFNAR2 CAPN9 PRDM4 MTF1 FKTN AP5M1 TECTB UNC93B1 MAP1S EHBP1 DST FKBP15 ADGRL2 SLC26A11 BRCA2 RRP1B BAZ2B MRNIP DSC1 ANKAR ZNF398 TTC29 DRC8 INVS PRKAG3 NPBWR2 NSUN2 KIF13A CCDC183 TXNDC16 EPHA7 OR8D2 MYOF RAD51C MOAP1 ROBO3 CTSF UBE2T MVD GPSM1 CEP43 ADGRE1 FMNL2 TSSK1B OXCT2 TFAP2D ALMS1 ERAP2 ANKMY1 PLCB3 CCT5 ZMYND12 CD276 TMC8 PIK3CD MICB FABP9 ABCA6 PXMP2 TEKT3 FRMD1 TTYH3 KANSL1L DPYSL3 SLC1A4 SMOC1 RING1 ADAMTS18 SNRNP48 NOS1 IGF2R LMTK1 ARHGAP8 IGF1R COMMD8 CCDC59 COL21A1 ADAMTS7 KIAA0319 SERPINB10 MRFAP1 RGS11 FMN1 SEC31A MPEG1 RAD54L FAT4 OR1J1 MCM2 NCOA3 TPRN SBK2 CAMTA1 OTOS EPS15 MTAP ANO2 ZFYVE19 ANKHD1 TBC1D9B TLR10 OR10C1 PRSS37 DGKE MMP24 VSTM4 LMOD1 EGFL7 HBZ SCAPER TEKT5 CLEC2B PDIA4 TNKS ELAPOR1 ZFP30 TRIP11 GON4L MUC5B CUBN SPTA1 PDPN NBN NRBP2 ASB15 USP35 ATM UPK1A PSPN PLXNA4 LRRCC1 CLASP2 KRTAP10-3 SETX SMAD9 NFKBIE PKD1L2 BCAN ZC3H3 TP53INP2 OPLAH COL16A1 IPO5 DHX38 STRIP1 TTN CABP7 ZKSCAN8 PLRG1 COL18A1 C16orf82 DYNC2I1 MUC17 MMS19 FBN3 EMC10 HSPA13 PCLO LMO7 DGCR8 SLC7A14 CDK5RAP2 LIPG RHOBTB2 CA1 TNFRSF13B SERPINA1 ZNF117 PTPN14 SESN2 SLC35H1 PCGF1 AQP5 EGFLAM SMC2 MAP3K13 ARHGEF10L SLFN12 EPB41L4B APOBR PPFIA4 NPHP1 ASIC4 TNRC18 DOLK TF MYH4 TEK MINAR1 COL6A6 PKD1L1 A2M ADGRV1 PCSK9 ROR2 GLT1D1 RRP1 UBR4 VRK2 STAB1 SLC13A1 DGAT1 APOBEC1 MYBPC3 USP49 KIF5C TCF12 HLA-G PAPSS2 HMCN2 EYS KIF1C FRS3 OBSCN RREB1 CLDN4 MYO7B SLC2A4 OR6B3 MEIS3 THEM6 MST1R HOXD1 GAK PASK TLR9 PSMB11 UGP2 RUSC1 SOX13 GORASP1 SPACA3 UBE2Q2 MPDZ SNX21 ADGRB1 CHRNG PTH1R ZNF528 USP47 GATAD1 ADGRD2 LOXL4 BMP1 MNS1 CHIT1 EPHA2 LCTL ATP4A WFS1 TTC39B TIAM2 KNL1 SPEG PRDM2 PIK3C2A NOM1 ABCC6 ORMDL1 ZBTB17 SLC26A1 PID1 PHLDA1 ASB10 KAT2B NUMB EHMT1 GBP4 GLYCTK PIEZO2 ZNF780B TRAF3 URB1 UBAP2 GLG1 DNAJC13 OLFML2A SYNE1 ZNF594 GCN1 MSH5 NUP188 GPS2 TNFSF9 CCDC9B CNNM1 CHAD UROC1 PLIN3 ERN2 LRWD1 CERS4 LAMA5 SPHK2 ESPNL HJV TMEM253 KIAA1217 HERC1 SS18 AFAP1 GPR75-ASB3 ATP8A2 AKAP13 ARHGAP33 CHRM2 RSL1D1 CHRNB3 LMAN2L COL4A3 ASPM PDCD6IP TRPM2 OR4X1 SRGAP3 ZNF426 CCT7 BDP1 RABL6 ABCC9 FPGT-TNNI3K NTSR1 ZNF208 OTOG ETAA1 EXOG NUP153 ANKRD35 CCAR2 WNK4 PPP1R14A TECTA TMEM143 MFSD2A PIF1 PI4KA RHOT1 ELN SPRED2 MANSC4 CFAP61 KDM4A TAPT1 NCK2 OR52N5 CELA2B ADAMTSL3 GPR156 ALS2 MIMS2 KLHL30 HNF4A TAS1R3 RABEPK ARHGEF37 FHOD1 ABCA13 ZFHX3 CPED1 DNAH2 PLEKHG4 GALNT5 INPP4B TEX14 PLEKHG6 HOXA9 PDCD2L TXNRD2 EXOSC3 CIAO3 SLC37A1 IKBKE NPR2 MTMR2 EPG5 MAST2 ENPP2 RNASE12 METAP1 TPRA1 KCNH6 MACF1 GLI1 SERTAD4 TSNARE1 TIMM44 NAIF1 C8orf74 PTPRG RNF150 PTPRS ZMPSTE24 ZNF280A NGEF ALDH1L1 NCOR2 MLH1 PCSK5 ZIM2 ATP2B4 IRF8 FNBP1L EIF3A SNTB1 CBR1 ACOT12 DCXR TMUB1 PCDH18 TRIM54 FARSB CLSPN H1-2 CATSPERG CYP26C1 B4GALT3 ACTL8 CRACR2A KDM6B C14orf39 ALOX15 CNBD1 VRTN SLC38A6 VWA5B1 KIR2DL1 AMIGO3 FHAD1 CATSPER2 TMPRSS11F CIT PEX11G CELSR3 MROH6 PRMT5 CFHR5 SLC39A5 BICC1 WDR76 BLTP2 CHST4 TRIM63 ZDBF2 PPP1R36 PALLD AP4E1 CDH13 OR6B1 DLGAP5 CP SPTLC2 PSG9 RPS6KC1 COL6A2 NPFFR2 VPS13D SRRM2 AKR1B10 IQCE TMEM131L IL17A DBR1 OTOGL ARHGAP1 SLC25A51
